Paper: PMC1794552
Gene lists read by software from the paper's tables and supplementary files (Rummagene). Names were converted to human gene symbols, whatever the organism studied; row order is not kept.

Column: gb-2006-7-9-r85.nxml--Host_gene
Caption: are significantly enriched in these regions with a P value less than 10-6 (Table **2**)  Enriched motifs in the regulatory regions of brain-related miRNAsCREBE47Bach2LEF-1GATA-1LBP-1AhRSMAD3Nkx2-5PITX2POU3F2MyoDNKX6-1Oct1S8HNF-6
Genes (6): ABLIM2, COL27A1, GRID1, PDE2A, PTPRN, SLIT3

Column: gb-2006-7-9-r85.nxml--Factor
Genes (9): CREB1, GATA1, LEF1, NKX6-1, ONECUT1, PITX2, POU3F2, SMAD3, TCF3
